Source: Rummagene, which extracts columns of genes from supplementary tables. Genes are given as human symbols even where the study used another organism, and not in the table's order.

Genes (20): RPS26 CD300E FYB1 LYZ JUNB KLRD1 CXCL16 SELL RUNX3 SERPINB2 GNLY PRF1 FTH1 DDX17 PIK3R1 TNFAIP3 EREG G0S2 SRGN CD52
Column: 41467_2023_Article_39272.pdf-4-gene_ID

Genes (14): JUNB S100A8 C5AR1 FYB1 GNLY G0S2 THBS1 FOS CXCL16 NAMPT PTGES FTH1 CXCL8 MNDA
Column: 41467_2023_Article_39272.pdf-4-gene_ID_1

Genes (15): BRINP2 TTC7A IFRD2 MADCAM1 MPEG1 FOXA1 CORO1B WRN GPX1 PRSS12 BIRC5 SETD1B ARPC5 CC2D1A ZFPM1
Column: 41467_2023_39272_MOESM1_ESM.pdf-10-Unnamed_1
Caption: P1 and P2 detailed clinical descriptions are available as a **Supplementary Note**  Supplementary Information

Paper: PMC10287756
